Gene lists read by software from the paper's tables and supplementary files (Rummagene). Names were converted to human gene symbols, whatever the organism studied; row order is not kept.

Genes (9): CYP1A2, CYP2B6, CYP2C19, CYP2C8, CYP2C9, CYP3A4, UGT1A1, UGT1A4, UGT1A9
Column: pharmaceutics-12-00220.nxml--Enzymes
Caption: fold, and UGT1A9 (from 1.2 to 0.09 fold), in three human hepatocytes (Figure 5). **Table 3**  IC50 values for mertansine on the suppression of mRNA expression of CYPs and UGTs after 48 h mertansine treatment (1.25–2500 nM) in three human hepatocytes (lots 319, 321, and 361)Lot 319CYP1A2CYP2B6CYP3A4CYP2C8CYP2C9CYP2C19UGT1A1UGT1A4UGT1A9

Paper: PMC7150891
